Source: Rummagene, which extracts columns of genes from supplementary tables. Genes are given as human symbols even where the study used another organism, and not in the table's order.

Genes (149): PSMC4 KPTN ID1 CP FKBP4 C1S NR1I2 NMB PAFAH1B3 PSMC3 MICA LYZ GFUS ITGB1BP1 ANXA11 F11 CALR MDK SDC2 FKBP1A DAXX NFKBIB RAC1 IK CAMLG HRAS ATF4 PSMA5 S100A13 RXRB F8 C1R PBX2 AFP NR1H2 ENTPD5 SEMA6C PSMC2 CACYBP GNE ADM2 IRF3 PPIA HSP90AB1 BAX BSG SKIC2 NR2F6 CD320 GHR BAG6 DAP3 NFKB2 RIPK2 PRELID1 BID PSMD13 FTH1 AIMP1 GPANK1 LPA TMSB10 HSP90AA1 PPIB PPP1R10 BCAP31 BANF1 UBXN1 S100A10 SLC3A2 NENF PLSCR4 OGFR CAT MYDGF RFXANK AR ADRM1 SOCS2 PLG TRIM27 ERBB3 PRRC2A PSMB5 GPI MAPKAPK2 GCGR FKBP2 BAD PSME2 HSPD1 DDA1 FKBPL SPP1 PRDX2 PSMA7 TCIRG1 NFKBIL1 C1RL ABCF1 ITGAE C1QTNF6 FKBP8 HDGF FGFR4 XDH MANF SORT1 PDCD6 RELB LCN2 TPM2 HM13 SEM1 C9 PSMD4 PPP4C PSMB7 IRAK1 MAP2K2 EIF3M HSPA5 DDAH2 IRF5 MT2A TNFRSF4 PSMC5 ILF2 BCL7C CD63 NAMPT PDIA3 RABEP2 RPL7 CD151 TDP2 NFYA PSMB4 INHBC HSF1 MASP1 ISG20L2 GCH1 AVPR1A PTK2 NFKBIE CKLF EIF6 PROS1
Column: Table_4.xls-4Immune_related_DEGs-Table_4_Immune_related_differentially_expressed_genes_DEGs
Caption: Click here for additional data file

Genes (10): CBS SLC1A5 GCLM CISD1 ACACA G6PD SLC7A11 SAT1 KEAP1 CARS1
Column: Table_6.xls-6lasso_analysis-Table_6_Results_of_LASSO_analysis; fcell-09-760079.nxml--Unnamed_0
Caption: Click here for additional data file

Genes (25): TFRC SAT1 RPL8 NOX1 CISD1 KEAP1 SLC7A11 NQO1 ACSL3 AIFM2 CRYAB PEBP1 HMOX1 AKR1C3 CBS FTH1 CARS1 PGD SLC1A5 ABCC1 G6PD FANCD2 ACACA GSS GCLM
Column: Table_5.xls-5uniCox-Table_5_Results_of_univariate_cox_regression_analysis_on_immune_related_DEGs
Caption: Click here for additional data file

Paper: PMC8593215
